Gene lists read by software from the paper's tables and supplementary files (Rummagene). Names were converted to human gene symbols, whatever the organism studied; row order is not kept.

Genes (27): APOD, ASPN, CCL5, CD52, COL2A1, CXCL11, CXCL13, DUSP5, FOXC1, GZMB, HTRA1, IDO1, IL23A, ITM2A, KMO, KRT16, KYNU, MIA, PLAAT4, PSMB9, PTGDS, RTP4, S100A8, SFRP1, SPTLC2, TNFAIP8, TNFSF10
Column: ccr-24-0149_supplementary_data_s1_suppds1.xlsx-Supplementary_Data_S1-Supplementary_Data_S1_FPKM_RNA-Seq_data_for_the_genes_included_in_the_IO_score_assay; ccr-24-0149_supplementary_table_s1_suppts1.docx-0-SYMBOL

Paper: PMC11528202
